Gene lists read by software from the paper's tables and supplementary files (Rummagene). Names were converted to human gene symbols, whatever the organism studied; row order is not kept.

Genes (1442): MBNL3, CCNJ, GIMAP7, ABCA4, GINS2, GGH, TNFRSF11A, KCNK1, MT1E, PARP8, TANC2, INPP5D, TYMP, SDR42E1, KIF20B, RAET1G, CTDSPL, RNF144B, MID1, CDK5R1, REN, KLHL21, ZCCHC18, JUNB, BIN1, RND1, MILR1, MEIS1, TLN2, CFI, DHH, SPINT1, CIT, PLAU, TICAM1, KAT7, COL3A1, IGF1, HIBCH, TMEM273, NOS1AP, BIK, TPX2, PRXL2A, VMP1, PPP1R14A, PLAC8, ZNF395, FAM117A, ST6GALNAC3, SHMT1, NRCAM, RHPN1, C2CD4B, NUDT16, ACP2, FLI1, MSMP, MCM6, KRT19, TXNIP, GPR39, ANXA3, SEMA6D, SLC31A2, SIK1, SGSM1, C6orf141, IL6R, SEMA4D, TMEM63B, S1PR4, KIF2C, ABCA6, COLEC12, ZNF429, EGLN2, ISG15, SULT1E1, BUB1, CXCL8, DOCK10, EFCC1, ARHGDIG, IGFBP4, SPATA31H1, ANKRD28, CASP8, ARHGAP4, IFI6, ARHGEF40, VGLL3, FBXO32, CDK6, SLC12A2, SYNE3, EPS8, KCNE3, ABHD17C, TNFAIP2, INCENP, DHRS13, GNG7, NR1H3, KIF24, GBE1, RGS9, PRKAA2, WNK4, DYNLT5, CARMIL1, PODXL, NEK2, MATCAP2, EPAS1, ATP1B3, RFK, ESM1, GPAT3, ADAMTSL1, WDR27, ICAM1, SMC2, PHF19, UBE2C, NCAPG2, GADD45B, WFS1, MTARC2, IL1R1, TENT5A, RGS20, PCED1B, TNFRSF1B, ABI3, NSD1, RAB17, MMP1, ST3GAL6, LDB2, CLDN14, DEPDC1, BCL2A1, NR4A1, RHNO1, NFXL1, TMEM185B, VCAN, GINS4, PLK3, STAT5A, MCM2, HAPLN3, ADRA1B, AGO1, EPB41L2, TUBA4A, DUSP8, KCTD15, PUS7, ADAMTS6, ZNF362, REC8, MLLT3, FAM91A1, CCL23, PZP, SPHK1, SOX13, PODN, CCND1, SMC4, SQLE, DTNA, SPAG5, NR2F2, ARPIN, CLDN10, TM7SF2, FGD5, AURKB, MYO15B, RSPO3, OMG, MYLK, PPP2R5B, FGF2, ITGB4, CDC7, XXYLT1, FBLN2, TMEM97, HSD17B8, IGSF23, HID1, PTPN21, MIS18BP1, PDIA2, NHSL2, SYT7, BMP4, CA11, NPR1, IRAG1, CRY1, SELL, KAZALD1, MX1, MB21D2, RGCC, ZNFX1, SLC44A1, FGF5, LTO1, ASRGL1, ACAD8, VCAM1, RNASE1, RACGAP1, NTM, LXN, CARHSP1, ADGRG4, RIBC2, SLC7A8, LIMS2, CPT1A, CSF3, CHSY3, CMTR2, TMEM217, GNA14, ATF3, MAGI1, MGARP, GNS, SPRY2, RASGRP3, MGAT5, CPT1C, CDC20, GLIPR1, EIF3L, CKAP2L, BMERB1, STIL, STX12, PRTFDC1, SLFN13, IRF5, PLXNA4, FDFT1, TONSL, TMEM37, FAM111B, SULF2, CKS1B, GIMAP8, SGO2, ZNF423, MYH7B, CERKL, CTSS, GIMAP5, SACS, POLR3G, CCN1, RBP1, ATP6V0E2, XIRP2, TNFSF10, MFSD12, BUB1B, PCDH10, FRY, CEACAM19, PLAUR, THEM6, SPRY4, C21orf58, RALB, RRAD, ZBTB37, CERT1, VSIG10, TMEM163, HCFC1R1, FANCD2, CALD1, CCDC190, GPR176, NID2, COL4A6, SEMA3D, CCDC88A, ADAMTS18, PIK3CD, DNAH11, TAGLN, ACTA2, ATOSB, UNC5B, TNFRSF10D, DDIT4L, CSRP1, HDAC4, LHX6, USP6NL, ZFP36, ZNF608, AP1B1, LZTS3, SAMD4A, ANLN, CDCA5, SAMD13, SETBP1, AURKA, MDFI, NALCN, CMIP, ANGEL1, MYO1E, CCNA2, SESN3, CLEC10A, TRIM6, TAP1, SERPINB6, EXOC6, CBLB, ACSS2, H6PD, TNS2, IRF6, NAPRT, FAM174B, TMEM88, RUNX1T1, ARHGAP20, SLC39A11, SH2D5, TCIM, ZBTB12, PPP3CA, BCL2L11, CELSR1, ITGB3BP, TMEM171, TCF19, SAXO6, SEMA7A, JPH3, SERPINE2, RTL5, PCDH17, TMEM39B, KIAA1217, ABCC4, ANOS1, KCNN2, SMAGP, KIAA0040, TUSC3, ABLIM1, ANAPC1, RRM2, PDGFRL, CNTNAP3B, TPM1, CNTNAP3, TAPBP, ASF1B, DPEP2, DNMT3B, SLC22A17, EBI3, VAT1L, RPH3AL, SFXN2, PROX1, CACNG6, ARHGEF17, PIK3C2B, BCL2L10, ANKRD1, RTKN, COPG2, MYCN, IGFBP1, DNAJB4, PPP1R9A, BAG2, KCTD16, CHST15, PDE1C, DLGAP5, CCDC88C, CDC45, NID1, NLK, NCAPH, DNA2, TPD52, NFIA, SGO1, HSPA2, KRTAP5-2, PKD1, CBS, IRF7, BHLHE40, CASP10, AQP3, ADGRE5, PIK3R3, HMGCS1, CPEB4, VWA5A, CDC25B, ADGRA2, CD38, CEBPD, PLA2G3, MEST, CCNB1, DUSP1, FAXDC2, FOXM1, MYO5C, IFIT5, ELK3, MAPK8IP1, RAB37, PLXNA3, SMAD7, HS3ST1, SAMD10, ACP5, MEGF6, GULP1, SEMA4C, PDE6B, SHE, LYN, KIFC1, ACTN1, GPR143, GIMAP4, NF2, PDE2A, PTPRS, TNS3, PARP1, MKS1, SHROOM1, C12orf75, KAT2B, FOXP1, FADS3, NDC80, GINS1, KLF5, UBE2QL1, FGFBP3, NEURL3, MSX1, SV2A, OSGIN1, SNAI1, IL4I1, SLCO4A1, MACROD1, CAPZA2, ETV5, CCDC80, VASH1, PIMREG, COL1A2, ANP32E, SMPDL3B, SLC30A3, DGKD, TXNDC5, STK38L, PICALM, CYB5B, RELN, AKAP12, HLTF, MRI1, ZNF185, ACAT2, MS4A6A, HES4, PLS3, MTUS1, NOS3, KRT8, PPP1R3E, GCHFR, GIMAP6, AACS, PRIM1, IFI35, DHCR24, LRRC1, C1orf167, MCM3, ZNF785, CLDN1, GPR37, D2HGDH, FIGNL1, GALNT3, NQO1, ELN, LCP1, YAP1, ADSS2, HSD17B14, PTCRA, GBP1, TRIB2, PDCD1LG2, ANK1, C3orf52, DNASE1L3, DKK3, SMAD9, C17orf58, ARID5A, HAUS4, SEPTIN4, RHBDF2, PBX1, ALDH1A1, MANSC1, TMEM235, AFF3, KLF12, NUSAP1, GLIS3, BIRC5, NUCKS1, SPRY1, CLDN5, CRYBG1, H2AZ2, CGN, FABP4, PHKB, DIAPH2, FER1L6, LRP11, EBPL, STARD8, HOXA6, TRAK1, HECW2, RGP1, ASXL3, VARS2, LTA4H, N4BP2L1, LRP5, NUDT3, AHR, SHF, MINDY1, ACHE, BFSP1, INPP5A, HSD17B2, ADM2, LRRC3, SLC29A2, KIF18B, APLNR, RPS6KA5, TCN2, RPA3, KIF23, FAM167B, CDC25C, CDCA8, CPE, PPA2, ASB13, RUSC2, LRRC32, NUAK2, KCNJ2, RRM1, ELFN1, SEMA6A, SERPINE1, ZWINT, S100A10, TGM2, KCNMB1, DEPDC1B, NRXN3, MRNIP, TNFRSF10C, HSD17B11, TGFBR3, TLR2, AGFG2, PLEKHA1, KITLG, TROAP, KRT18, MAP2, THEM5, MX2, MEF2A, DTL, PCSK7, ACO1, ZNF397, ETV4, NOTCH1, CEP126, ZNF521, GDF3, EXTL2, AVPR2, ADIRF, HBEGF, TRNP1, MAMDC2, NCAPD2, LGALS3BP, LBR, PLVAP, KCNMB4, NRP1, NFKBIZ, PIF1, NEDD9, MYO5B, SHROOM2, INHBA, ALDH1A2, LBH, USP1, MPDZ, ACSM3, SERP2, MRPL22, KIF13A, SCD, KHDRBS3, CMPK2, THSD4, APCDD1, FAM78A, GNGT1, GJA4, IRAK3, SLC1A1, GBA2, KHK, FSTL5, PHETA1, PMAIP1, PTCH1, HLA-F, BAHCC1, DCBLD2, TMCC3, USHBP1, PCSK1, PLEKHO1, GSE1, CLDN3, PTGS1, KLF15, EXT1, LPCAT2, DPY19L3, MYRIP, ADAMTS1, TSPAN12, ANGPTL4, TMEM106C, EDN1, SLCO2A1, KIF11, MAP1LC3B, TDRD10, RNF157, MMP16, TK1, GRB10, HOXB9, SYNE1, SPNS2, MMP28, CPLANE2, CHST7, IL32, PMEPA1, TIPE1, AMIGO2, PPP1R3C, HMMR, BDKRB2, MAP3K5, PROB1, HNRNPA1, AP1S2, DNAJC12, THSD1, GATD3, SPIN4, TMT1A, TNFRSF4, RGS5, ARL4A, CAPN12, SNRK, RGS7BP, LDHB, MKI67, CARD10, TMPO, RAD51D, CLU, SLC9A7, ADM5, AQP5, EEF2K, FOXO1, DLL1, C1orf21, KLHL4, RNASE10, CSF1, COA5, ABCG2, STAP2, WDFY4, PDK4, EIF4B, KYNU, SVIL, EEPD1, IL4R, PGAP1, SMIM10, WASF3, HVCN1, CCL2, DIXDC1, MAFF, APBA1, TRIM22, CCNB2, BDNF, DNMT3A, RNF7, LAMC2, HDDC2, TACC3, IFFO2, ALDH1A3, C20orf204, PITX2, CCND2, PLA2G4C, NGEF, TTK, SPOCK2, TFEC, ABCA9, STC2, GIPC2, KCNC4, MYOM3, FUT8, MAF, CEP70, CDH2, FOSL2, DIPK2B, ARHGAP28, USP18, MTHFR, KIF15, COL4A1, HJURP, INPP4B, PLK4, DUSP4, ULBP1, ELOVL6, ETV7, OCIAD2, CD302, HTRA1, CD36, CD44, IL33, TSC22D3, LRIG1, PYROXD2, GPR146, EEF1AKMT1, MYOZ2, RAB23, MAN1C1, CDKN2C, MARCKSL1, CLDN11, CEP55, COL4A2, TRIM24, MYL9, CGREF1, HELZ2, MVK, MRAP2, CXXC5, THAP11, TECPR1, ARHGEF3, SOCS2, LAPTM5, SEMA6C, PSRC1, SIRPA, DHRS4L2, SMOC1, APOBEC3B, ST8SIA6, CAVIN2, CD274, SLC40A1, SAMD5, SYBU, RASGRF2, FAM13A, IFIT3, HES2, ITGA9, CD55, NCAPG, THSD7A, RGS7, DNAH5, SPAAR, ELK4, SACK1D, CEP68, SMAD6, NDRG1, GINS3, C12orf60, ZFP36L2, FAM110D, NUP210, GLRX, CRACR2B, AJAP1, GUCY1A1, FLT4, COQ8B, HLX, RUNX1, CASZ1, ITGA4, LYPD1, LIFR, NOG, CCDC8, RAMP2, MAFK, CCDC171, STEAP1, RASSF9, NUDT7, CROT, SKA3, NEURL1B, PROS1, RNF115, VPS37C, TEP1, MMP14, ARHGAP10, KBTBD6, IL7R, MSN, GSTA4, PMCH, NAV2, BZW2, DDR2, SLC20A2, ENTPD8, TLE2, RIGI, NR2F1, CENPL, MYZAP, CENPF, GUCY1B1, OIP5, SIX2, MRTFB, UACA, TNFSF4, PABPC4L, KLRG1, ARRDC3, MEIS2, E2F8, SYNGR3, FRMD6, SLC7A2, SAMD9L, KLHL3, MYRF, RIPK2, EIF4E3, DIPK1B, NT5C, P2RX4, CFP, PHLDA1, ISG20, PRRG2, ZNF189, C2CD5, PLSCR4, ARL6IP1, ERI1, TCEA2, OAS3, CLIP4, WDR76, VNN1, CDCA3, AWAT2, LHFPL2, MRRF, RAB30, TGFBI, ALOX5AP, SLC25A30, ELL2, NFIB, ME3, CNN1, HOXA2, AASS, MPZL2, MCM7, ANKRD23, MAD2L1, GASK1B, TEAD4, SELENBP1, PLK1, ADRA1D, ABCA8, PATZ1, ADGRG6, DHFR, TMEM184A, AQP1, FSTL3, PDGFD, C1orf115, SQSTM1, MEOX2, RTTN, CCDC150, TBXAS1, OPRD1, POC1A, DUSP10, P3H2, ZCCHC24, ASPM, CAV1, CCDC81, C6orf120, MVD, HMGB2, GFOD1, KPNA2, IRAK2, ZMYND12, DPYD, PCDHAC2, SAMSN1, CXCL16, OAZ2, CHRNB1, TRO, IFITM1, MMRN1, SAPCD2, ABLIM3, TBC1D15, PRKAR2B, MAP1LC3B2, UGCG, KIF22, H4C9, SNX18, MYH9, TARBP1, DDX11, SPOCD1, ETV1, SFXN5, ULBP2, PSIP1, MYO16, GIMAP2, EMILIN1, FAM124B, GGT5, POLE, BRCA2, TRPC4, EPPK1, CDC6, ROBO3, ZNF467, LIPG, SH3TC2, PROX2, CYYR1, TRAPPC6A, KIF20A, PDK3, MYCT1, PIR, NCKAP5, HDAC9, MSC, COPS4, FGF1, LMNB1, GPIHBP1, EIF3C, ASS1, SMC1A, MYO1D, VEGFC, MYH10, GDF15, LMO2, MLIP, ENTPD1, C1RL, NDE1, DLL4, EMP2, ERMP1, TOP2A, GMDS, BTD, TYMS, HLA-B, TMEM132A, FILIP1L, BDH1, DCP2, PCLAF, TRERF1, TRAF1, RAD51AP1, CFH, P4HA3, PDS5B, COQ3, TPCN1, FAM241A, ANKS1A, EDA, CDCA2, STON1, ALDH6A1, RHOU, CCL5, AOX1, RNASEH2A, KRR1, GAS6, ZNF365, PIP5K1C, TAF1C, OSBP2, KISS1, PRR11, NMT2, OAS1, CLEC14A, NCKIPSD, H2BC21, CDKN1B, AR, CPNE5, MKNK2, SELENOP, RNF122, ARHGAP27, PDLIM7, SYNE2, ANP32A, BRCA1, MGP, HASPIN, BGN, SCN9A, KIF14, ADAM12, OAS2, KCTD12, ANGPT2, GATA2, SELP, XAF1, KCNN3, BMX, ABCG1, ITGAV, BIRC3, NASP, MPP1, PALLD, DUSP6, GADL1, NUDT4, LOC102724428, SIK2, UCP2, SLC16A5, PKHD1L1, FNBP1, ATP1B1, TSPAN7, SLC39A6, LTB4R, SULF1, SLC15A3, NLRP12, BCAN, SLC5A3, DAPK1, GATA3, WNT9A, ZNF366, ARHGAP11A, FAABTP, PLCL1, SPINK5, HIF3A, COL21A1, LYVE1, TBXA2R, GTSE1, TMTC1, IFT122, DCN, KCTD8, LIMCH1, OBSL1, SRSF8, CCL16, TNR, POSTN, CCL14, OGFRL1, HMGCR, ACE, UNG, ST6GAL1, KIF26A, ATG9B, MT2A, VPS37D, EPB41L5, CKAP2, HERC6, PDGFA, STMN1, PDGFB, IGF2, ADAMTSL4, SGK1, PRR15, PBK, CGNL1, HMGB1, PRUNE2, HMGB3, RNF144A, CDCA7, LRP12, RGS3, PRICKLE1, GGT7, ERMARD, NEXN, SCARA3, SYNM, WWTR1, EML4, FAM107A, CASK, LOC102724200, THEM4, IGFBP3, H2BC5, PIPOX, CXCL1, ARL4C, CEP78, CCL20, TFPI2, TIMELESS, POLD3, DPP4, RAP1GAP2, AXIN2, PPP2R1B, ZGRF1, TSPAN18, MED12, FABP5, MPP4, ZCCHC3, HIP1, ANTXR1, DAW1, OLAH, RASSF5, MMP10, IFIH1, TFPI, PDLIM5, NUF2, NRG3, OASL, GCNT1, HMGN2, SDSL, SWT1, CAMK2D, STK17B, SCUBE3, SDC4, SLC12A9, NMNAT1, ADAMTS9, NFKB2, THRA, C16orf89, TENM3, CTSC, SYT1, PTGS2, DSN1, EPSTI1, SNED1, MYO7A, RAD51, CDKN1A, GAB3, RHOJ, SPTLC2, IER3, KAT2A, CADPS2, CCM2L, NECTIN1, ZC3H12C, ATP13A3, WBP1, ALCAM, C5orf46, C1orf226, CDK1, WDR54, FAM81A, SCUBE2, ERCC6L, GPR162, FLOT2, CREB5, GMFB, CBX5, LRP1, CRB2, MAML2, CREG2, WSB1, CDKN3, AK5, KIF4A, GRPEL2, LRATD2, INHBB, BCL6, PAPPA, PRR5L, RASD1, EPHA5, GALNT15, FAT4, MAOA, LRIG3, PIGM, NABP1, EFNA5, VWA1, HMGN3, SLC37A4, MYADM, CRISPLD1, WDHD1, MSR1, TSHZ1, CX3CL1, BRD8, ACER3, GIMAP1, SIGLEC15, GDPD5, SH2D2A, RASAL2, HDAC5, EPHB4, FERMT3, LTB4R2, LYRM1, FANCG, CDCA7L, NACAD, TNIP1, ENOSF1, SPC24, DAPK3, PPP2R5A, KCNAB3, SH3BP5, GPX7, CNTNAP1, PVR, TNFAIP3, ELMOD1, NAXE, PCDH7, PNP, ARHGEF6, PHGDH, ANXA2R, F2RL1, HOXA5, MDFIC, DUSP16, PEX2, YES1, FOXRED2, GEM, NTSR1, KRT7, TRIO, RELB, RSAD2, POLA1, PSTPIP2, PRCP, OSBPL6, NEDD4L, HIVEP2, TNFRSF12A, MARCHF4, TGFB2, TM7SF3, CTDSP2, PGM1, MATN2, ALKBH8, SUOX, CPXM1, IFIT1, PHACTR4, SUV39H1, TRIL, NRM, CD81, FLVCR2, TTC21B, STYK1, GALM, SLC25A5, PEG10, LEPR, MFNG, TIMP2, MID2, RGN, PRC1, SALL2, ACOT11, PTTG1, MAFB, SPC25, ESPL1, IFI44, GPT, CCDC34, CSGALNACT1, C2CD2, IGFBP7, ZNF792, VAMP5, SHCBP1, SOX18, MAP2K6, AFAP1L2, COL25A1, DRC11, FLRT2, PKP4, CXCL12, SLC27A3, RPGR, MCM5, VWF, KNL1, G6PD, INTS10, NRGN
Column: JAH3-11-e025119-s002.xlsx-Supplemental_Data_Set_1-Table_S1_Differentially_expressed_genes_in_RhoA_DN_T19N_-overexpressing_vs_RhoA_CA_Q63L_-overexpressing_HUVEC
Caption: and cell morphogenesis (Figure 6D through 6E). Significantly regulated genes are summarized in Table **S1**  Table S1  Click here for additional data file

Genes (1442): PPP2R5B, RAMP2, PDCD1LG2, ETV4, PRUNE2, NUDT4, IFT122, FAM78A, SFXN2, BDKRB2, ZFP36L2, LMO2, DHFR, KIF13A, MYO16, FLOT2, GDF15, HMGCS1, CDCA5, UBE2C, ARRDC3, VCAM1, IGFBP4, SLC39A11, SPC24, KLHL3, CD81, ZNF521, AXIN2, CDK6, CPLANE2, AR, ARHGAP11B, VGLL3, HASPIN, RUNX1, KRR1, SYNGR3, MMP28, GATA2, SH3BP5, HMMR, PDGFRL, GBP1, CNN1, NMNAT1, G6PD, SKA3, GPR146, SAPCD2, SEMA3D, DUSP6, INPP5A, C6orf120, MYO5B, ACE, CPNE5, TNFSF10, TRIM22, CCND1, NR1H3, CHRNB1, CAMK2D, PTGS1, CCNJ, NRCAM, TMEM171, EPHA5, FAXDC2, IL4R, TNS2, NCOR2, MAN1C1, PRRG2, NCAPG2, CMIP, HLA-B, MYO1D, C1RL, KHDRBS3, ADM5, SEMA6C, CDKN2C, RGS9, KYNU, MGAT5, LMNB1, ELMOD1, GRPEL2, ZGRF1, MAF, OIP5, ACTA2, ZNF792, AK5, OAS1, SOX13, AP1B1, IL1R1, KCTD15, SIGLEC15, MKS1, TXNDC5, SEMA4C, KRT8, IFIT5, PABPC4L, RPGR, PLS3, AHR, CEP78, UCP2, CLDN1, RGN, KAT2A, AWAT2, NEK2, FGD5, ME3, BMP4, NRG3, MSX1, UNG, PDE6B, FABP4, STON1, KIF23, COL4A6, PPP1R3E, PODN, ARHGEF6, SMOC1, POSTN, MEOX2, AVPR2, SHROOM2, PPP1R3C, DIXDC1, MPP4, DNAH11, NEDD4L, DPYD, RGS3, IER3, MYO1E, MYO15B, TRIL, RAD51D, LBR, BRCA1, SH2D2A, EXTL2, TCN2, TMEM163, TENT5A, ZWINT, KRT18, AFF3, LYN, POLA1, ANKRD23, RND1, FAM110D, DYNLT5, HAPLN3, EFCC1, CLDN5, GIMAP7, SPIN4, NFIA, LIFR, SLC31A2, ACAT2, APLNR, EEF2K, PATZ1, CRISPLD1, SEMA4D, MDFIC, SYNE1, ACER3, D2HGDH, STMN1, TNFAIP3, NECTIN1, NGEF, ANOS1, SLC40A1, ADSS2, CD274, MEF2A, TPCN1, SLC27A3, CNTNAP3B, ADAMTS18, SELL, ABCG1, BUB1, MDFI, DRC11, PCDH7, PDS5B, DSN1, GJA4, BCL2L10, PLXNA3, KLF15, NOS1AP, NOG, STK17B, C6orf141, ST6GALNAC3, CD55, TMCC3, STK38L, SQLE, THEM6, KIF2C, VPS37C, TK1, ARHGAP27, SYT1, KCNE3, CEBPD, PIR, ZFP36, HNRNPA1, CGN, THEM4, MAFK, STEAP1, PHKB, ICAM1, DNMT3A, RASSF9, CYB5B, IFIH1, KCTD8, FOXM1, DNAJB4, ZNF608, JUNB, NEXN, GMDS, CCDC190, PYROXD2, IGF1, EDN1, CAVIN2, ZNF785, GPR143, NTSR1, CCDC88C, HDAC5, COQ8B, TXNIP, PVR, HIBCH, SPHK1, SPRY2, RAB23, ENOSF1, TAPBP, TLR2, TACC3, ITGA9, ABCA6, CCND2, ARHGEF40, MAGI1, F2RL1, FRMD6, DHRS4L2, KIF24, PIP5K1C, MRNIP, KCNN3, ADAMTS1, TAGLN, PTGS2, MSC, RAB30, FANCD2, ADM2, C12orf60, COL4A2, INTS10, C2CD2, TCEA2, GALNT3, CCM2L, FLRT2, WDR54, HES2, CA11, ELN, NR4A1, BAHCC1, NLRP12, PIMREG, VWF, MYL9, EPB41L2, ARHGAP10, PTCRA, AOX1, WDR27, ALDH1A1, S100A10, LRP12, VARS2, CDCA2, SGK1, CD36, MAFB, ISG20, VSIG10, CDCA8, AMIGO2, MATCAP2, ZNF395, GINS3, CAV1, ZCCHC3, STX12, COL25A1, GFOD1, PHLDA1, RSPO3, SMPDL3B, PLK3, IGFBP7, TIPE1, POLR3G, PRXL2A, PCDHAC2, CDC45, RPH3AL, TOP2A, BCL6, TRIB2, CEP126, EIF4B, MILR1, HES4, WFS1, SLC16A5, CEP68, TCF19, PPP2R1B, SLC15A3, CEP55, MX1, NDC80, XIRP2, EPS8, HOXA5, ST8SIA6, ADAMTS9, LTB4R, SACS, RSAD2, ABI3, ELFN1, CLEC10A, HSD17B14, SAMD10, PAPPA, FNBP1, LTO1, JPH3, ASB13, KIF4A, CERKL, SERPINE2, NEDD9, LDHB, GINS1, DNASE1L3, SLC7A2, SAMD13, UBE2QL1, MAOA, SDC4, DUSP1, NCAPG, RHOU, ELK3, IRAG1, CCL20, HS3ST1, TNFRSF10D, IL4I1, PPP1R14A, ANXA2R, CKAP2, ANGPT2, PGAP1, VASH1, RALB, RAB37, C1orf226, NUDT7, TRERF1, PCLAF, SAMD4A, BZW2, LRRC1, HDAC4, TAP1, STAT5A, PPP3CA, ZCCHC18, LGALS3BP, MCM7, KLF5, ALKBH8, SIRPA, TMEM37, ASRGL1, CASP8, ATG9B, EIF4E3, AQP1, ALDH1A2, C1orf21, LPCAT2, CXCL12, DOCK10, CCL14, NAV2, LAMC2, LZTS3, CACNG6, TGFB2, SIX2, CDC6, SYT7, SLFN13, TPM1, BRD8, PMEPA1, BCL2A1, EIF3L, ABCA4, KBTBD6, IRF7, P3H2, HSD17B8, ITGA4, KRT7, SEMA6D, CD302, GMFB, ADGRA2, IFIT1, SGSM1, MSMP, PALLD, CPE, CDKN1A, GAB3, DCP2, ITGAV, HLA-F, ANGEL1, SMIM10, ZNF467, LRIG1, MCM5, BAG2, IRAK2, SESN3, RFK, EPPK1, HSPA2, IL33, AP1S2, COQ3, MID1, COL4A1, RELN, MAML2, CDC25C, DNMT3B, ABCA9, ESPL1, TONSL, TMT1A, SYNE3, FRY, ZC3H12C, LIMCH1, CEP70, EGLN2, ELOVL6, IFI35, SPOCK2, MYRF, ADGRG4, MMP10, SLC12A9, TNFAIP2, SLC25A5, NOTCH1, LRRC32, SPRY4, CDC20, ATOSB, VCAN, MFSD12, NR2F2, RBP1, ZNF362, OLAH, ERMP1, FLT4, CARHSP1, CBX5, ANAPC1, C3orf52, ZMYND12, SMAGP, UNC5B, ADRA1B, TM7SF3, LRRC3, NDRG1, CRB2, SERPINE1, OAZ2, N4BP2L1, CCDC88A, FERMT3, MAPK8IP1, PRCP, CFI, DAPK3, RTTN, TTC21B, ERI1, SHMT1, HIP1, AASS, ATP13A3, TSPAN12, GALM, PLCL1, SUOX, DIPK1B, ABCC4, ANLN, TMEM63B, APOBEC3B, PRR11, NPR1, MCM6, PRIM1, IL6R, NACAD, SYNE2, HDDC2, PMCH, TPX2, GSTA4, SOX18, KCNC4, KLF12, VAT1L, ACSM3, PBX1, SPINK5, ARHGAP4, BIK, TMEM88, FDFT1, PARP1, GINS4, E2F8, PLAC8, GUCY1B1, GNGT1, MYCT1, ATP1B3, C1orf167, TMEM97, DUSP4, MYOM3, NID2, PLEKHO1, ADAMTSL4, TRO, GALNT15, GDF3, FAM174B, WDR76, PCSK7, RNASEH2A, MCM3, GATA3, TGFBI, MVD, RGCC, NALCN, TRNP1, ARHGDIG, ZNF365, PROB1, MRRF, RIGI, GADL1, FAT4, SNAI1, MEIS1, GLIS3, HLX, SIK1, GATD3, APBA1, SOCS2, SGO1, DLL4, HDAC9, COL3A1, TUSC3, MMP1, MRTFB, KCNN2, ADRA1D, PHACTR4, TSC22D3, ARL6IP1, KIF22, KIFC1, ANP32A, KCTD12, SQSTM1, RELB, SLCO4A1, RNASE1, STARD8, FLVCR2, MYO7A, PRTFDC1, DIAPH2, ABCA8, AQP5, TMEM132A, VPS37D, DKK3, EXOC6, DTL, P2RX4, RAET1G, MATN2, MT2A, ELK4, MSR1, KHK, KAT2B, POLD3, CLDN14, HSD17B11, ADAM12, TNFRSF12A, RNF157, H2BC5, ACP5, CMTR2, TIMELESS, GIMAP1, KIAA0040, FOXP1, PLVAP, SPAG5, CCDC34, SHROOM1, ABCG2, PNP, RHBDF2, RNF115, FAABTP, NTM, MAP3K5, ZNFX1, ZNF366, PTCH1, CCL16, STAP2, AACS, MEGF6, RHOJ, CDH2, KCNAB3, CROT, RAP1GAP2, EPHB4, THSD1, RNF144B, MAFF, SCUBE3, NAPRT, TARBP1, RHPN1, SLC20A2, KIF15, RRM2, SLC12A2, IRF6, PHF19, LTA4H, LTB4R2, SMAD6, TCIM, NRGN, ST3GAL6, SRSF8, PIGM, OCIAD2, BCAN, WNK4, BUB1B, SPOCD1, NCAPH, BCL2L11, HELZ2, BHLHE40, BDH1, PDE1C, ENTPD8, IFI6, MRAP2, RNF122, TMEM185B, MKI67, PCSK1, C5orf46, ALDH6A1, PRKAA2, CSGALNACT1, SERP2, MYH10, DUSP10, ATP6V0E2, PROX2, ENTPD1, MFNG, RPA3, ARL4C, PTPRS, RAD51, PPP1R9A, CADPS2, GBA2, CHST15, ASF1B, SHE, PDE2A, TROAP, ARPIN, PIK3CD, ACSS2, SNX18, PICALM, MYOZ2, SELP, PPA2, FUT8, KNL1, IFFO2, PLAUR, THSD7A, ANKRD28, MRI1, ADIRF, CDCA7, ACTN1, EPAS1, C16orf89, ALCAM, ELL2, RIPK2, MS4A6A, DTNA, GIMAP8, CPXM1, TNFRSF4, PIK3R3, ITGB3BP, NEURL3, LEPR, ANGPTL4, NMT2, SIK2, APCDD1, SLC25A30, POLE, C20orf204, ACAD8, GIPC2, HERC6, SYNM, MAMDC2, MAP1LC3B, FANCG, MAP1LC3B2, SCUBE2, SAXO6, ABLIM1, TSHZ1, RGP1, PUS7, NR2F1, TEP1, WBP1, CLDN10, FSTL5, CAPZA2, MAD2L1, NQO1, CDC25B, MACROD1, ARID5A, NCKIPSD, HMGB3, NFIB, KCNMB1, SLC37A4, CLIP4, SALL2, H2AZ2, SHF, PDLIM7, TMEM106C, GCNT1, YES1, IFITM1, DPEP2, FADS3, CENPL, HOXA2, RASD1, SH3TC2, MLLT3, TDRD10, CDKN3, CCNA2, WSB1, GPR176, NUDT16, CXCL8, CHN2, INHBB, NRXN3, CNTNAP1, PRR5L, FOXRED2, CSF3, MID2, TLN2, ZCCHC24, TFPI, OMG, MEST, TANC2, PLA2G4C, FLI1, MMRN1, FAM124B, ERCC6L, EMILIN1, EPSTI1, MYCN, CTDSP2, HID1, OSGIN1, CARMIL1, CD38, CNTNAP3, CAPN12, HAUS4, EEPD1, TRIO, SERPINB6, LIMS2, KIF18B, MTARC2, TM7SF2, EIF3C, FAM91A1, MB21D2, CDC7, CARD10, NLK, KIF11, SELENOP, FBLN2, ACOT11, GCHFR, C17orf58, DAW1, PCDH17, INPP4B, RPS6KA5, TMEM217, CDCA3, KIAA1217, LIPG, PRKAR2B, ARHGEF17, NCAPD2, PRICKLE1, C12orf75, CASK, MBNL3, H2BC21, SPRY1, ASPM, HCFC1R1, LXN, SLCO2A1, DCBLD2, LHX6, RRAD, FABP5, SAMSN1, LYPD1, GPIHBP1, CGREF1, IGSF23, P4HA3, ROBO3, MYH7B, ETV1, FAM13A, NRP1, CSF1, HLTF, LYRM1, NFXL1, PTPN21, DCN, PEX2, H4C9, GNS, DEPDC1B, NCKAP5, CKAP2L, PSTPIP2, CGNL1, GGT5, SVIL, RASGRF2, TBXAS1, DPP4, IRF5, GIMAP5, EXOC3L2, STYK1, PPP2R5A, CDK5R1, KITLG, STIL, SLC1A1, VWA1, PIF1, PCDH10, NDE1, CD44, VMP1, AURKB, GLIPR1, BGN, MAP2, OSBP2, DEPDC1, YAP1, TLE2, IFI44, TMEM273, KIF20A, AJAP1, BRCA2, KIF14, TGM2, FAM81A, HMGN2, LAPTM5, SMAD9, MTHFR, CXCL16, ABHD17C, ERMARD, KCTD16, TMEM39B, GGT7, TNFRSF10C, RNF7, ASS1, RUSC2, TRAK1, CLDN11, GNG7, BMX, LRP1, SWT1, MARCKSL1, FSTL3, MPP1, IL32, TNFRSF11A, CCDC171, MSN, MMP14, TRPC4, TRAF1, KLHL21, MYO5C, SULF1, LCP1, FILIP1L, TRIM24, ALOX5AP, TTK, CTDSPL, NUAK2, COL21A1, CALD1, MAP2K6, IGFBP3, GLRX, SULF2, RGS7, TEAD4, DLGAP5, TBXA2R, DUSP8, KRTAP5-2, ADGRE5, GSE1, CASZ1, IGF2, CCDC8, NUF2, RAD51AP1, GPX7, ANKS1A, WNT9A, KPNA2, TUBA4A, THEM5, OASL, WWTR1, MLIP, DHCR24, SMC1A, NHSL2, OSBPL6, SPAAR, SH2D5, FGFBP3, VNN1, PDIA2, EPB41L5, BFSP1, CCNB2, CIT, DDR2, ADAMTSL1, CDKN1B, COLEC12, RNF144A, CFH, SFXN5, SGO2, PHETA1, CTSC, SDSL, SLC7A8, EXT1, PTTG1, NUP210, PODXL, PIPOX, GADD45B, EBI3, KRT19, HMGB1, EML4, SACK1D, GRB10, DGKD, PARP8, PROX1, DNAH5, FAM117A, FAM241A, CCDC150, GBE1, GUCY1A1, SPNS2, KLRG1, USP1, FAM111B, PDLIM5, ACO1, PLSCR4, WDHD1, LRATD2, TYMS, CCL23, SV2A, FOSL2, MTUS1, FER1L6, TFPI2, SPATA31H1, PSRC1, PSIP1, CYYR1, HMGCR, SLC29A2, EMP2, ALDH1A3, SEMA6A, TMPO, MYADM, RAB17, ATF3, CSRP1, CX3CL1, ARHGAP20, CXCL1, ACHE, NUDT3, RUNX1T1, DDIT4L, TRAPPC6A, HTRA1, ETV5, PKP4, AQP3, ANK1, IFIT3, KISS1, SPINT1, PLEKHA1, TYMP, GAS6, SLC44A1, SNED1, AGO1, RACGAP1, COA5, CMPK2, TRIM6, CHSY3, USHBP1, HMGN3, KAZALD1, NF2, ZBTB12, NRM, THRA, COPS4, LRP5, CBS, LYVE1, GASK1B, MCM2, PDK3, EFNA5, SELENBP1, KCNMB4, CERT1, ADAMTS6, THSD4, OBSL1, SETBP1, NT5C, LRIG3, TNFRSF1B, MGP, BDNF, DHRS13, TMTC1, NABP1, PDGFA, TFEC, PZP, CCNB1, SPTLC2, DUSP16, HOXB9, INPP5D, GULP1, RGS7BP, TPD52, RASGRP3, CFP, NASP, RIBC2, KLHL4, CPEB4, CPT1A, CBLB, TNS3, GIMAP4, KCNJ2, CCN1, PROS1, HIF3A, NFKBIZ, NEURL1B, GDPD5, GIMAP2, ZNF423, ANXA3, PDGFD, BTD, ZNF397, HVCN1, PHGDH, ZNF189, RNASE10, CRY1, ITGB4, RGS20, MEIS2, PCED1B, PIK3C2B, ATP1B1, TNFSF4, SCARA3, TENM3, BMERB1, TSPAN18, H6PD, CCDC80, PGM1, UGCG, CLDN3, OPRD1, FAM107A, CCDC81, CKS1B, CENPF, CCL2, UACA, MARCHF4, TBC1D15, PKHD1L1, XAF1, MYH9, SLC30A3, SLC5A3, SCD, GPT, RGS5, MANSC1, WDFY4, PDK4, TSPAN7, SUV39H1, PLXNA4, RRM1, GPR37, OAS3, VWA5A, PLK1, SYBU, NUCKS1, EDA, VAMP5, ANKRD1, SCN9A, NUSAP1, MPDZ, RASAL2, HOXA6, SLC22A17, RHNO1, NOS3, HMGB2, ESM1, TNR, ULBP2, SEMA7A, HSD17B2, NSD1, PRC1, LDB2, CELSR1, SAMD5, ZNF185, KIF26A, MYLK, PLA2G3, MRPL22, SAMD9L, MX2, SNRK, SMC2, GTSE1, CASP10, GPR162, MYRIP, HECW2, IL7R, BIRC5, ABLIM3, RASSF5, C2CD4B, VEGFC, GINS2, MKNK2, KCNK1, CREB5, TMEM235, TNIP1, ANTXR1, PDGFB, GPR39, PLK4, XXYLT1, SHCBP1, OAS2, CPT1C, C21orf58, NID1, GIMAP6, LRP11, CDCA7L, KAT7, SMAD7, CDK1, AGFG2, ANP32E, ST6GAL1, FGF1, HJURP, DDX11, DPY19L3, THAP11, CREG2, LBH, ACP2, NAXE, SDR42E1, PITX2, SMC4, FGF2, CHST7, S1PR4, GNA14, AFAP1L2, RTL5, CLEC14A, FBXO32, PMAIP1, ETV7, TIMP2, EEF1AKMT1, CLU, GGH, REN, PLAU, CXXC5, USP18, LHFPL2, MIS18BP1, ULBP1, DNA2, ZNF429, WASF3, ARHGAP28, CEACAM19, MT1E, RTKN, COL1A2, ARHGAP11A, C2CD5, ZBTB37, POC1A, MGARP, DAPK1, HIVEP2, STC2, PKD1, ARL4A, TAF1C, AKAP12, FIGNL1, CCL5, BIN1, DHH, IGFBP1, SULT1E1, PRICKLE4, ISG15, NFKB2, USP6NL, ASXL3, ADGRG6, ARHGEF3, TECPR1, PBK, KIF20B, BIRC3, DLL1, MINDY1, INHBA, PRR15, HBEGF, IRAK3, FAM167B, MMP16, MYZAP, TICAM1, TGFBR3, DIPK2B, CTSS, INCENP, COPG2, CRACR2B, FOXO1, FGF5, GEM, EBPL, C1orf115, AURKA, DNAJC12, OGFRL1, SLC39A6, MVK, SLC9A7, SPC25, REC8, PEG10, MED12, TMEM184A, MPZL2
Column: JAH3-11-e025119-s002.xlsx-Supplemental_Data_Set_1-Unnamed_5
Caption: and cell morphogenesis (Figure 6D through 6E). Significantly regulated genes are summarized in Table **S1**  Table S1  Click here for additional data file

Paper: PMC9238636
